Paper: PMC12860049
Source: Rummagene, which extracts columns of genes from supplementary tables. Genes are given as human symbols even where the study used another organism, and not in the table's order.

Column: 12864_2025_Article_12373.nxml-Table_3-Gene
Genes (5): MT-ATP6, MT-CO1, MT-CO3, MT-ND2, MT-ND5
